Source: Rummagene, which extracts columns of genes from supplementary tables. Genes are given as human symbols even where the study used another organism, and not in the table's order.

Genes (441): CHD8, CD24, CREB1, HDAC6, FLT1, HNF4A, AGER, LIMS2, APBB1, PPARA, ZBTB17, IGF1, NR3C2, ARHGEF25, NRG1, IGFBP2, CCK, NFYB, NR0B2, CST5, NFKBIA, H2AX, SAMD4A, CDK5, APC, TAF5, MDC1, EBI3, PARP1, RASSF5, RBL1, SRSF1, DCX, MED1, MB, IFNG, NMNAT1, NR3C1, PLN, LPL, ITGB1, ERBB4, HNF1A, SIN3B, NBN, TFEC, EPO, CDKN2A, RRP1B, POR, PLD2, SIRT2, PTP4A2, GABBR2, PLIN1, PDX1, CDK4, HNRNPAB, MLXIPL, FBXW7, SREBF1, CBX4, COMMD1, CLDN7, CYP3A4, POSTN, CUL7, FOXM1, EIF2AK3, CD38, EIF4G1, AIP, MARCHF2, CERS3, TFAP2A, NUPR1, CDK11B, REL, TIMP3, NFYA, EGF, FKBP5, SP3, MAP3K1, BMI1, RALB, ZBTB7A, IRF3, SGMS1, SND1, ERCC1, APH1A, GJA1, COL18A1, E2F4, DECR1, UPF2, XPC, RPL11, HLF, TXNRD1, ESRRG, WSB1, PEX5L, ERBB2, MAFK, PRKDC, H1-6, PTTG1, RNF2, WDR5, JDP2, FKBP8, MYOC, MDM2, STAT3, SYVN1, CYP7A1, AK1, DKK1, MTOR, PKD1, CTNNB1, CTNNBIP1, KLF17, TEF, RTN4, NDRG1, TP63, ATE1, IL5, CHFR, PAK1, MBTPS1, FAS, BDNF, EDNRB, AKT1, INSR, ALDH1A1, MYOD1, CAV1, MTUS1, EGFR, VHL, KRIT1, POU2F1, INSIG1, EPAS1, SDCBP, THRB, LMNB1, NPHS2, RNF31, ATF6, IFNA2, ATF4, API5, C5, SMC3, PAX6, CXCL12, MPZ, PRL, MUC1, GDF2, LEPR, EN1, MYC, ATF3, SIN3A, RASSF1, EDN1, BRD2, MAP3K7, ID3, KDM4C, ELAVL1, MAFG, SEMA3F, STUB1, OGA, NUCLEOLIN, TRA2B, SOX11, DDX5, ABCA1, ARF1, TP53, FOS, CCND1, SIRT1, PSEN1, HRAS, CDK6, ERG, CDC25B, BAG1, MTF1, WT1, GH1, FLNA, PROK2, ACLY, BMP6, NOTCH3, CLTRN, SNAI1, UBE2I, IGF2, SENP7, EGR1, TGFA, UBD, SNCA, ACVRL1, THY1, EPHX2, RBM5, FN1, MCL1, ANXA2, FUT8, CCNE1, SCAP, PINK1, LCAT, BCL11A, IPMK, RELA, RCHY1, TRIM24, OSM, NR2F2, URI1, XBP1, RPL5, FGF19, LEP, PML, ERBB3, IL2, ZBTB20, FGF13, SPHK2, TCF7L2, TAF10, CYP51A1, PDK4, SOCS1, MYCN, DLX4, VEGFA, AGT, CYP1A1, CERS5, TGM2, MAPK1, CDH1, ADGRG1, SVIL, ERN1, TIAL1, HGF, E2F2, GPS2, FGFR1, NEDD9, MECP2, XRCC6, HEXIM1, SP1, TGFB1, F3, INSIG2, PCSK9, GATA1, CDK2, GLRX, MMP9, BRD4, HSF2, MAPK14, L1CAM, SOX1, PGR, AHR, RAB1B, HAND1, EIF4E, CACNA1C, MAP4K4, MAPK9, MAFB, CAMK2A, SUMO1, DNMT3B, ATP8A2, GMNN, ATP7B, IL1A, PTBP1, DPY30, CCN2, KMT2E, SNRPA, PPARG, MAFF, GRN, RRM2, CDCA7L, PXN, AR, IFNB1, YY1, MYH9, FOXO3, PRDM5, EGR2, PA2G4, UXT, CERS4, UTRN, SLCO1C1, ZFP36, MTA2, CD44, MEF2D, SRF, RAF1, DCN, ZEB1, PTK2B, NRAS, WNT5A, USP7, CREBBP, MITF, TOP1, RARA, HSPA5, SIAH2, GRP, EHMT2, NGF, AP2A1, E2F1, TNK2, ARNT, NAMPT, PSEN2, HHEX, SOX4, INS, TRIB3, HIF1A, CEBPA, ZMPSTE24, NKX2-3, PRKCA, SHH, PAX3, CYP11B2, PPP1R14B, SPDEF, BRCA1, E2F3, IL6, ITGB4, HOXA9, SMARCA4, TERT, NKX3-1, NPPB, MYB, DBI, EFEMP1, IFNAR1, RASSF6, MKNK1, GUSB, IL1B, ATM, RND3, EP300, PPARGC1A, HIRA, RYR2, TP73, FOXO4, PTH, ITGA11, AATF, DYRK1A, MYBL2, TNFSF10, SLC5A8, CASP3, PTEN, KLK6, ERCC3, WRN, ESR1, HNRNPA1, SRA1, CALCA, POU5F1, PRKAG3, KITLG, TNF, KLF3, CEBPB, KLF2, APP, PRKCE, SRSF3, SLC18A2, SPARC, GLI1, MED13, FGF21, GTF2B, BACH1, PKM, ZMYND10, FGF2, IL27, RB1, SP2, ING1, KRAS, SLC6A2, ASCL1, MEP1B, EIF4G2, ETV1, SREBF2, LAMA4, ACO1, XRCC5, MMP3
Column: Supplementary_Data2.xlsx-Upstream_Analysis-Table_SI_Upstream_regulatory_factor_analysis_The_table_shows_upstream_regulatory_factors_of_all_differential_genes; Supplementary_Data2.xlsx-Detail-Upstream_Regulator
Caption: for all differential genes. Results of the upstream regulatory factor analysis are presented in **Table SI**  Supporting Data

Genes (935): RFC1, CHRNA5, ZNF346, AGPAT2, ILK, TMPRSS2, SOCS5, LSG1, IL6R, LAMB1, GSX2, CLTCL1, ATP6V1C1, PCSK6, HIF1A, EXOC4, DSP, CHRNG, DICER1, TACC1, GPATCH4, UCP2, DGCR2, TP53, SDHC, IPCEF1, SLC4A7, IQCB1, TERF2IP, HSBP1, F13A1, MTMR2, HSPA4L, BMP8B, CYP2J2, SP100, WWP1, FCHO2, MCM3AP, SLC45A3, PRMT3, RTCA, FYRD1, LETM1, FIBP, ELF1, RETREG1, CIDEC, HLA-B, GRB10, SLC30A1, NAA15, TEX10, CCNC, CAMK2N1, GLUD1, SLC39A14, COL5A1, MAX, TPD52L1, METTL21A, MPRIP, DHCR7, TIMM21, SCYL1, ENTPD6, SYT2, H2BC21, PRUNE1, JUN, SDC2, GASK1B, MRAS, LYSMD2, LTBP3, PUM3, SRPRA, SGPP1, ARL6, QRSL1, PLS1, ZBTB14, MFSD6, B4GALT5, HMGN3, SCAMP1, RHNO1, UBAC1, TRIM16, NUCB2, SPATA13, FADS1, PHC3, RCHY1, BOK, DENND5B, STARD10, CDS1, BCCIP, SPOP, PRPF8, NRDC, USP16, LIFR, FLVCR1, H2AZ2, SOCS2, PSMB10, PIM1, BIN1, CLUH, CDK10, TMEM184C, SURF4, MYO6, TOM1, GANAB, DRAP1, FJX1, RGS2, CDC73, MAPT, TRAM1, PDCD2, PDE12, ATP6V1A, HSD17B7, ADAM10, SSX2IP, BTG3, ARFGAP3, TPRG1L, RSU1, SCOC, PUSL1, RPTOR, UGT2B28, RBM28, GPC2, GRK6, OSR2, SSRP1, SUPT4H1, TPRN, EPS8L2, NREP, SLPI, CLSTN1, RAPGEF6, SLC25A24, DENND11, L3MBTL2, ATP5MC1, STC1, SRSF10, PRDX2, XIAP, BID, HACD2, CACNA1C, WSB1, CSNK1G3, RPS6KA1, PGRMC2, PEX19, HBS1L, DDX10, AGL, ZNRF2, RBM15B, VPS52, MIGA1, LGR4, PTPRF, FKBPL, HEATR5A, CIB2, RPS6KA3, SDC4, CDK12, FAM89B, SLC24A4, ZFYVE21, NR2F2, TNPO3, NUP88, CPSF2, H2AC20, SLC22A5, APH1B, ARFIP2, ABCC4, TARDBP, BMPR2, PRRC2C, GNAI2, ACSBG1, CHIT1, KCNMA1, SLC7A11, POLE3, WDR90, ACTR1A, IKBKG, PHLDA3, ASPH, LDLR, ZDHHC23, CYTH1, DIMT1, SNW1, PPP1R15B, TXNRD1, TRIM14, YTHDF2, NPW, SCRN1, TUBB3, PPP1R9B, LPGAT1, DNAH11, CSNK1A1, TFRC, C8orf58, PNPT1, LAMC2, AGPAT3, WWOX, ZBTB18, SPAG7, CDC42, SLC5A6, AP3M1, GLIPR2, PLA2G12A, PGM1, MGAT4B, KAT2B, HMGA2, NABP1, CNOT9, GPER1, SMARCA5, ZNF410, RRP15, MCM3, PRKCD, GOLM1, DBT, SQLE, DLG4, CEP350, GCC2, CEMIP2, PTPN2, DYNC1LI1, WLS, CCNO, ZNF180, PSMD10, TCTN1, IGF1, GTF2A1, AFG2B, RCOR1, G3BP2, IRAK1, MPZL1, DDX3X, DPEP1, UTP14C, EIF5, HPR, SCML1, NARF, ACACA, CBX6, PDE9A, WEE1, TXNDC9, NMD3, TPM4, PARP14, RRAGD, CDC37L1, MCM6, CAP2, NQO1, DUS3L, PHKB, GCG, MSMO1, CYP1B1, NCAM2, KIF22, PPM1K, LIPA, KRT35, NEURL1B, MDK, PDXK, GADD45G, F11R, RPP40, PTPN20, PHLDA1, TRAF3, ARF3, ADCY1, IFNAR1, SHTN1, SMG7, COMMD5, MBTPS2, FAM111A, ARHGAP1, MLEC, PRELP, ZBTB10, MBP, BEX1, ZFYVE9, EFNB2, NELFB, SLC15A4, PLCB4, NUFIP1, CCM2, SRI, MAP3K5, ARCN1, SNX2, ALOXE3, GALK1, LPCAT3, ZNF622, NUP43, PTPN18, TMEM131L, TRMT13, S100A10, PITPNA, RALY, KIF1B, BAG3, SPIN4, FAM171A1, SIPA1, KLF15, DUSP3, STK40, GABBR1, TRIM36, NOTCH1, MBNL1, USO1, LPIN1, FHIP1B, ORAI2, KLK3, GSTCD, RYR1, NT5DC2, PBX3, SLC25A3, FKBP5, DPP4, MXI1, ZNF318, TMEM43, SMAGP, SRP72, APOA1, MAP2K1, ACTN1, ATF7, EEF1A2, MIA, SPRYD4, AFF1, SYAP1, SCARB1, ZBTB44, AKT2, USP15, TPT1, RPS6KC1, RAB21, PRC1, ARHGAP11A, SF3A3, GUCY1A1, DLST, TMEM42, STXBP1, UBE2H, NFIX, MOB1A, RPL13, VIM, PSMC2, NAV1, KNL1, PITX1, ASAH1, MBTPS1, MARS2, RNGTT, MTMR12, ST6GALNAC1, HM13, SMAD4, PKIB, DACH2, MSH6, CDCA7L, CHP1, ERLIN1, TAP1, MYO1D, BTG2, DEGS1, SKA2, SDC1, PDLIM5, MANSC1, NBN, TTLL3, HK1, DUSP2, MBNL3, UBE2W, MDC1, GHR, GAL, CYP2D6, LAMC1, SSU72, CD164L2, MAPK1IP1L, C11orf58, KMT5A, CLU, CAMK2B, ITSN2, MYD88, SLC39A7, GCFC2, ALDH3A2, CLIP1, COLQ, BRD2, AZI2, UGT8, ACSS2, LIMCH1, GLUL, DNAJC12, ASB5, RTL8C, HES1, GCAT, KLF6, MARF1, POLR1F, IQGAP2, P2RY2, ARL3, ALG2, ARHGAP28, HYOU1, FGF2, SLC25A32, VCL, ARID3A, ARL16, ANKFY1, PLA2G6, NES, FBXL17, OTULINL, PDRG1, SESN1, SHCBP1, NAT10, CAMKV, FBXW11, LGALS8, ARHGDIG, OXCT1, NECAP1, PTP4A1, CDK19, TRIM59, CSRP1, RNF38, DESI1, PPIA, DDIT4, BCAR1, ID3, CORO2A, YPEL3, TMEM135, TFCP2, CDK2, PPARA, BAG6, MTURN, ALG5, RASGEF1B, UBXN8, APP, BRD4, VEGFA, FGFR3, ANXA11, DNAJC21, SOAT1, CANT1, CLN8, PDSS2, FITM1, DMXL1, PHTF2, NUDT16, MRPL2, TJP1, CPA4, GNL3, ING3, NUP98, PRAG1, ARG2, SLC26A2, PMVK, BAZ1A, TLE5, AKIRIN1, POLR2C, RNF167, HNRNPAB, FAM110B, NUP54, RPAP3, CDC25B, SORBS3, KLF9, ILF3, ANAPC15, TRIB1, HOMER3, ATP1B2, RNPEP, ID1, TPM1, STYXL1, SLC22A3, MAP4, GNG4, HAUS3, DTL, GABARAPL1, ABTB3, DDX18, RBBP4, IDI1, ASNS, RCN1, GATAD2B, SOX4, PCIF1, PLA1A, RAB26, BCAT1, EIF4B, CDK5RAP1, CARHSP1, GAS2L3, ELOVL6, PKM, ATP1A1, ALPI, CLTA, MYH10, MLXIP, ELP2, TOP1, RPS23, IRF2BPL, EWSR1, EIF5A2, FCGRT, CD99L2, THBS1, FCF1, MT2A, SYTL2, TTC3, METTL2B, FXN, SAP30, TCEA1, TNKS, SNX10, PARD3, GALNT3, BLCAP, FBXO9, NRAS, CHEK1, TSC22D2, ADAM7, LOX, DDX39B, TDRD7, UBE3B, PBOV1, TATDN3, RFC5, PYGB, CRKL, ATG12, UGT2B15, TUBGCP5, CHMP1B, HMGCS1, HMGB1, CAPN2, FBXO21, TNFRSF12A, TMEM87A, SOS1, IRF2BP2, RPP14, SAMD4A, KLK2, AK1, RNF187, SNRPD1, HOXA11, ZWILCH, BIRC5, ELF4, SCNN1A, SLC25A22, KLHL24, BBX, GABARAP, SMCO4, TFPI, PLOD1, ARMCX3, ACSL1, STX3, PXYLP1, SYNCRIP, UBIAD1, XPO1, YWHAB, SRM, SC5D, UGT2B11, PARP1, PSME1, PDLIM7, FDFT1, HNRNPD, NSD2, CDKN2D, DPYD, CHD4, DAG1, KTI12, RFLNB, PUM2, ACTB, ARHGEF18, CYP51A1, RABL6, APIP, CROT, RBL2, NOP2, ENAH, CDC6, LMAN1, PAF1, GOLT1B, EFNA3, COG5, INPP5F, ALDH4A1, ALDH1A1, AGTRAP, CD33, HIPK2, TP53INP2, MMP13, RPN1, PTGFRN, LARP4, CCNG2, SH2D4A, TNFRSF10D, LNP1, RAB35, COASY, DHTKD1, MGA, MED25, ACAT2, FOXP1, DRAM2, TSPYL4, RWDD4, BRD3, HAUS7, DLG5, CYTH3, KPNA4, CAPN10, RYK, EMB, RBM14, BICD2, ASAP1, ALDH1B1, EAF2, ME2, PEX3, PTPRN2, SEC63, ST3GAL1, AAK1, LRRC8A, ANAPC16, HDAC3, TNFRSF10A, FASTK, YES1, DHFR, NAA38, COBLL1, NSUN2, ATP5MG, CHML, HSPA8, KLHL42, SMPDL3A, SYNE2, SLC9A2, SGSM3, CTSC, CNN2, LTV1, TAF15, CYB561, RIMKLA, DERL1, KLHL1, TAF11, DSC2, NDRG1, MAL2, MEPE, DHX58, SSR1, CDV3, TCF19, ACTG1, VARS1, SLC10A4, PHC2, GTF3C5, POMGNT1, ABCB11, RILPL2, MAN2A2, ZBTB37, CIAPIN1, ATOSA, DNAJB9, SSR3, UGDH, PPP2R3A, PACSIN2, SLC25A15, ADAR, REEP3, SPIN1, IRF3, SEPTIN9, HOXB13, CD46, RIOK2, CD2AP, PAIP1, CYRIB, MLANA, RBM18, LDHA, TYW1, PIK3AP1, SGPL1, MMD, DDX42, NME5, BRMS1, DENND10, RPS14, PSME4, GTPBP8, HSDL1, MYO1C, DDX6, SND1, JKAMP, SQOR, RABEP2, SH3TC2, LEPROTL1, DIAPH1, TAS1R3, CYB561A3, GALNT2, TBL1XR1, SOCS4, ABCA3, STC2, UNC13B, FERMT2, MLX, GPT2, MYH9, P3H1, MAGED2, GADD45A, DTYMK, NRP1, RAD23B, KANK1, HSPB8, COQ10B, SEH1L, STX12, MAOA, STOM, GPR158, NEK9, GC, MAPKAPK3, TMEM109, AP1M1, SKI, CXADR, CXCL6, EED, HBB, RBAK, LMNB1, SYT4, GOLGA1, IFNAR2, OSBP, HS2ST1, DDC, TCP1, KDELR2, LCMT2, CPEB3, NFAT5, MT-ND4, IRF5, AAR2, AP3B2, LPXN, TMEM245, KPNA6, ITM2A, SPAG1, MTF1, TP53INP1, TPMT, SLC5A3, BTBD1, KAT2A, ACLY, ARHGAP18, UROD, MMUT, ELF3, NPC1, PRMT2, JMJD6, EMC2, RNF144B, VMP1, B4GALT3, ZC3H7A, HNRNPF, NEDD4L, NCK2, NF1, ERI1, USP47, DHCR24, CALU, SLC35B4, BLOC1S6, ZC3HAV1, TRIB2, CCDC25, TTC27, SLC7A2, SPOCK2, OGFR, PGF, QKI, RIOK3, STRN4, ANLN, TMSB15A, B3GAT3, CERS2, SLC39A3, SAT1, ATXN7L3B, FAM3C, SEC24D, SLC33A1, PRKDC, GDF15, APBB1, BET1
Column: Supplementary_Data2.xlsx-Detail-Target_molecules_in_dataset
Caption: for all differential genes. Results of the upstream regulatory factor analysis are presented in **Table SI**  Supporting Data

Genes (1099): BCCIP, NEK9, VGLL4, SNW1, PNPT1, TFCP2, FBXW11, SKA2, ARL6IP4, CYP51A1, G3BP2, KCTD20, ARL6, ADCY1, MT-ND4, MORC3, COL5A1, WDR90, KIAA1549, TNKS, KIF1B, RTCA, SEPTIN9, MRAS, EXOG, UGT8, CYP2J2, CDKN2D, ELF3, COG5, INPP5F, GRB10, DNAH11, PTPRN2, MOB1A, JMJD6, FYRD1, MSMO1, BIN1, NDRG1, ARCN1, SNX10, BRD2, KATNAL1, EED, STARD10, DYNC1LI1, KRT35, SHC4, ZFYVE27, PKP4, DMXL1, HSPA8, ATRAID, ANKLE1, GSKIP, ELOVL6, MPHOSPH8, OR1Q1, RBAK, ZNRF2, USP15, GABBR1, SLC5A3, ASB5, PGRMC2, CXADR, SPATA13, S100A10, CBX6, PRRC2C, CDH26, ZNF410, ZFYVE9, ZNF527, PYGB, DLG5, TMEM131L, LDLR, TMEM222, NREP, RUSC1, SYNCRIP, PKM, LMNB1, RALY, PEX19, DEGS1, AFF1, SLC35B4, MRPS9, HM13, CRBN, RPAP3, HSPA4L, TFRC, LMAN1, CCDC184, MYD88, SQOR, ILK, PTGFRN, AZI2, CRKL, HNRNPAB, RUBCN, LRRC8A, MAP2K1, FJX1, ATP1B2, DDX6, GHR, SOAT1, ZFYVE21, SGPL1, ARFGAP3, PTAR1, TUBGCP5, PSME1, TMTC3, GALNT2, TEDC2, SLC10A4, UGDH, LRATD2, GRK6, RBM24, HOXB13, NOTCH1, LCMT2, MPZL1, OSR2, SEC24D, SLC22A5, TMEM39A, TPD52L1, CAMK2B, FRMD1, SUMF2, ANXA11, CDC73, GTF2A1, RASEF, NELFB, AK1, TIMM21, PPIA, CLIP1, DNAJC21, TP53INP1, TOP1, TSC22D2, CXCL6, LSG1, SRM, B4GALT3, HRH3, CEP20, ZNF318, NCK2, MBP, LDHA, TBCCD1, DPH3, ANAPC16, PDCD2, NUP54, WEE1, CLUH, CAMKV, PCSK6, SNRPD1, GALNT3, HES1, STX12, PEX3, MT2A, EXPH5, TRIB2, ARFIP2, ACTG1, IRF3, CORO2A, KLHL42, CEP350, HP1BP3, MPRIP, TPM4, SMARCA5, GOLGA1, TSR1, ELF1, MBNL3, ACTN1, TMCO4, LTV1, TMPRSS2, PLA2G12A, SLC39A3, TCF19, CPSF7, APIP, ACSL1, HSPB8, HACD2, TPRN, YWHAB, MED25, ARHGAP45, CDK10, YPEL3, ADAR, OR51M1, TERF2IP, POLR2C, SZT2, LGR4, NFAT5, GABARAPL1, CLN8, UNC13B, NFIX, ADAM7, MIA, PSMB10, STRN4, CANT1, TRIM27, NUCB2, PPARA, PHC3, TAF11, IRAK1, MYO1C, DUSP2, KLF6, PRKCD, RPN1, UGT2B15, PRC1, ATP6V1A, FAM131B, IRF2BPL, ZC3HAV1, PARP1, SGPP1, CDC37L1, CIDEC, DDX3X, SLC39A14, SOCS2, RBM18, CPSF2, CLTA, FCHO2, AP1M1, WWOX, MYO1D, LIFR, CROT, NAA25, GABARAP, RRP15, RPS14, LCE3E, SSRP1, GCC2, RBM12, BMP8B, RPS23, RTL8C, PRMT3, RNF38, PDLIM5, TOM1, KTI12, ATOSA, VCL, H2AZ2, CHRNG, TYW1, UTP14C, SLC45A3, PLA1A, SEH1L, CD164L2, TMEM43, FBXO21, BMPR2, ATXN7L3B, PCMTD2, DTL, VEGFA, MCM3, KAT2B, TP53, DUSP3, P3H1, CPA4, HS2ST1, FERMT2, PTPN18, ARHGAP28, ALDH3A2, CCM2, BICD2, EFNB2, SESN1, NUP98, RIOK2, RIMKLA, NARF, HAUS7, FLVCR1, SGSM3, STYXL1, TEX10, SMG7, DDC, RNF187, CDK12, TFPI, MTMR12, ZNF180, PRDX2, ATG12, EML3, BCAT1, GLUL, CD33, MAL2, UTP6, TRIM14, TRAM1, TNPO3, SIPA1, SLC10A7, DDX10, TRIM59, HMGCS1, ENTPD6, MLXIP, SSR1, TNFRSF10D, CALU, VPS52, ZNF880, HOXA11, MTF1, WWP1, DDX42, MYH9, SLC7A2, PITPNA, MLANA, TRDMT1, ITSN2, NME5, ILF3, PRRC1, PDE9A, EMB, CAP2, BOK, COMMD5, TTC17, CHMP1B, H2AC20, BAG6, PITX1, CDC42, SAT1, PMVK, HSD17B7, ASAP1, PCIF1, ASRGL1, APOOL, RILP, RFLNB, ACSS2, SORBS3, BTG3, BAZ1A, ZBTB10, PAF1, SCOC, ASPH, SLC39A7, PLEKHA2, TAF15, MTCL2, ALDH1A1, CYP4Z1, DIAPH1, USP42, CARHSP1, CYTH1, EPS8L2, LETM1, UBXN8, HBS1L, KPNA6, BID, CSNK1A1, MRPL2, SSU72, ZNF480, CAMK2N1, TMC8, RPS6KA1, KLF9, ABTB3, CD99L2, UBE2H, DPP4, GCAT, DLST, APP, DRAM2, COQ2, MMD, SLC25A22, ACAT2, CPEB3, NUP43, MIGA1, TPMT, BTBD10, NEURL1B, HEATR5A, TMEM135, ASAH1, ASNS, TDRD7, SF3A3, PPP2R3A, MAP4, LEPROTL1, GOLT1B, RYK, ACTB, NUP88, DDX18, TRIM36, STC2, GNG4, ME2, FXN, AAK1, QKI, MAPKAPK3, ID1, SKI, SCYL2, PIK3AP1, SLC26A2, METTL13, CHP1, UROD, EFNA3, HNRNPF, BTG2, METTL2B, SUPT4H1, RCN1, NUDT16, LARP4, SPOCK2, APOA1, TXNDC15, PAIP1, GPC2, SH2D4A, MARF1, H2BC21, MARS2, C1orf174, SAMD4A, KCTD19, MPZL3, ANLN, CYRIB, USO1, NAA38, SLC4A7, STOM, DRAP1, RPL13, CAPN10, PLA2G6, FAM110B, PDSS2, ACSBG1, CYP1B1, PDXK, SLC15A4, PBX3, PLS1, MDC1, HYOU1, NXPH3, ADAP2, CLTCL1, GUCY1A1, PPM1K, XPO4, GPT2, ID3, LPIN1, PTPN20, SURF4, BEX1, SLC25A3, RSU1, ING3, RPTOR, TMEM109, BIRC5, MMP13, GPR37L1, MAGED2, NXT1, LAMC1, QTRT1, ABCC4, RNF167, CDK19, BSN, SH3TC2, RWDD4, RPP40, MRPL52, SOCS4, NGLY1, RGS2, UGT2B28, NPC1, RBL2, MAOA, CIAPIN1, SC5D, SDC2, NSUN2, ZDHHC23, CAPN2, HIGD2A, ZNF273, POP1, BLCAP, SRI, CYB561, TMEM184C, RAB21, USP16, IFNAR1, PRAG1, PPP4R3A, SRP72, GOLM1, LOX, IDI1, REEP3, MAX, SCARB1, HPR, P2RY2, ALG2, CCDC25, FAM3C, SFT2D2, RNGTT, KMT5A, ITM2A, GCG, TRAF3, CABLES2, OR2B11, PLOD1, ARF3, GALK1, PHC2, ERI1, GON7, DHX58, SLC25A32, BLOC1S6, ATP5MC1, ARHGEF18, RNF26, RAD23B, SQLE, MTMR2, UBE3B, CHML, ETFRF1, SCML1, SCRN1, RETREG1, FNBP4, RNF144B, TARDBP, MLEC, DHTKD1, RTF1, PHLDA1, ANKRD10, VIM, RASGEF1B, ACTR1A, MBNL1, CDS1, SDHC, KLK3, CATSPER3, GASK1B, TMEM185A, ACLY, CDC6, SESTD1, PLCB4, FBXO24, ZBTB14, UGT2B11, FGF2, SLC9A2, WSB1, BRD3, SLC39A13, KCNMA1, GLIPR2, CIB2, VARS1, SNX2, NES, SUCO, TMEM42, MTURN, RPS6KA3, SYT2, PDLIM7, PDRG1, KLHDC8A, OSBP, NF1, SPA17, SEC63, CCNG2, ALG5, PHKB, TPRG1L, MLX, GNAI2, ACACA, YY1AP1, BBX, TXNRD1, SP100, ALPI, UBIAD1, RRAGD, KNL1, NUFIP1, SWI5, MXI1, CCNC, SMCO4, PHTF2, GADD45A, CHIT1, DPP8, ST6GALNAC1, NAA30, DIMT1, ZNF490, AKIRIN1, ORAI2, NR2F2, ZWILCH, DICER1, LPXN, LIMCH1, CHRNA5, SPIN4, ABCB11, NAV1, RPS6KC1, PTP4A1, SSX2IP, COG4, ABCA3, GSTCD, SYAP1, FITM1, MAPT, JUN, PGM1, IL6R, TMEM87A, SLC30A1, PLEKHA3, FCF1, FIBP, ANKFY1, LNP1, TCTN1, PRELP, SLTM, RIOK3, SPRR2G, USP47, CSRP1, RBM15B, PUM2, UBE2F, SOX4, UTP20, ARL16, CYTH3, LURAP1L, MAP3K5, CSNK1G3, PIM1, PBOV1, TMSB15A, AP3B2, COBLL1, TGS1, POLE3, EAF2, RCOR1, TP53INP2, TNFRSF10A, SND1, MYH10, FAM111A, HEATR1, SHISA4, SLC25A24, PRUNE1, DTYMK, ZNF784, SLC33A1, ICMT, ARHGAP18, DHFR, MGAT4B, C1orf115, SHTN1, STC1, SCAMP1, B3GAT3, RABL6, GPR158, MORF4L1, DDIT4, GTF3C5, PCSK4, TACC1, PARP14, ELP2, TM9SF3, TCEA1, FKBPL, F13A1, POMGNT1, AP3M1, DENND11, TTPAL, TRIM16, NSD2, LGALS8, QRSL1, IPCEF1, AMMECR1L, EIF5A2, DPEP1, GPATCH4, PTPRF, SLC9A6, TRIM7, STK40, TUBB3, DDX39B, APH1B, NQO1, BRD4, STX3, NEDD4L, BEND7, HNRNPD, HLA-B, SPAG7, FADS1, KIF21A, IQGAP2, ARID3A, TXNDC9, RAPGEF6, CDCA7L, FOXP1, PSME4, YES1, ALDH1B1, CCNO, HEMK2, MFSD6, RBM28, CNOT9, POLR1F, BTBD1, RBM14, CERS2, DUS3L, FGFR3, LAMC2, NRDC, L3MBTL2, ARHGDIG, TTLL3, TMEM192, SLC7A11, HSDL1, AGTRAP, LIPA, CDK5RAP1, MAP3K21, DENND10, CHEK1, HBB, TTC3, HDAC3, SYTL2, OGFR, AFG2B, GLUD1, BET1, CDV3, OXCT1, OR1L8, MSH6, RRP12, APBB1, SLPI, EIF5, ZNF622, SSR3, ZNF384, NBN, NAA15, ERLIN1, URB1, FBXL17, FDFT1, EIF4B, MBTPS2, PUSL1, SPOPL, COQ10B, ARHGAP1, GATAD2B, GTPBP8, SLC5A6, NXF3, TSPYL4, C9orf152, ATP1A1, KCTD5, OR2V2, ALDH4A1, KIAA0753, MCM3AP, C11orf58, ARMCX3, STXBP1, RAB26, ZNF28, RYR1, TMX4, DLG4, PPP1R9B, PUM3, FAM89B, KIF22, COASY, AGPAT3, BAG3, POLR2M, WLS, ELF4, TBL1XR1, MYO6, NCAM2, GPER1, TMEM245, ALOXE3, TNFRSF12A, LRRC59, NRP1, CSTPP1, FSAF1, TTC27, GSX2, BCAR1, ZBTB44, ZNF697, CDK2, DHRSX, GNL3, PSMD10, RFC1, LAMB1, LTBP3, AKT2, IRF5, DBT, NT5DC2, KAT2A, RABEP2, MGA, NOL11, DAG1, CD46, IGF1, RFC5, CNN2, HMGB1, DNAJB9, DSC2, IFNAR2, CACNA1C, PDE12, CLU, ZC3H7A, SNX7, ZDHHC2, TCP1, MEPE, TLE5, FASTK, MDK, TJP1, F11R, CYP2D6, KLHL24, UBE3C, DERL1, SLC22A3, SLC25A15, ATP6V1C1, DENND5B, DNAH6, DSP, IKBKG, ARL3, IRF2BP2, SPECC1L, SAP30, ADCK2, DDX24, ALKBH5, KLK2, PHLDA3, AGPAT2, FAM169A, UBAC1, EWSR1, KLHDC9, MRPL1, SDC4, TAP1, THBS1, PACSIN2, GDF15, PKIB, PGF, MZT1, CHD4, LPGAT1, PPP1R15B, SYT4, PCMTD1, UCP2, KLHL1, HSBP1, DHCR7, HAUS3, ZNF346, CEMIP2, ATP5MJ, ARL2BP, ST3GAL1, B4GALT5, XIAP, TSPAN32, DGCR2, BRMS1, NABP1, THAP5, RILPL2, SDC1, CCDC107, IFTAP, GAL, HK1, SHCBP1, NOP2, PRPF8, IQCB1, DACH2, SLC16A14, ATF7, OR9G4, EEF1A2, TMEM170A, TAS1R3, TRIB1, FCGRT, GANAB, DPYD, PRMT2, HMGA2, MAPK1IP1L, CD2AP, VMP1, EXOC4, HIPK2, AGL, RAB35, CDC25B, ARHGAP11A, ZNF430, MCM6, SLC24A4, GCFC2, SCNN1A, DOC2A, SYNE2, TPT1, NRAS, KANK1, CTSC, MBTPS1, SMAD4, RNF145, COPS2, ZNF385B, TPM1, YTHDF2, FHIP1B, MAN2A2, ADAM10, HIF1A, PARD3, PRKDC, NAT10, SPAG1, PSMC2, COLQ, GC, DHCR24, FAM171A1, SOS1, SMPDL3A, SPOP, SOCS5, SF3B3, OTULINL, TTLL12, INAVA, GADD45G, ENAH, RBBP4, RCHY1, XPO1, GAS2L3, KLF15, PGBD3, KDELR2, RNPEP, PTPN2, MBTD1, ATP5MG, FKBP5, KPNA4, SRSF10, CLSTN1, LSM14B, ARMC10, SCYL1, DNAJC4, FBXO9, SPIN1, HOMER3, ZBTB18, MMUT, ARG2, LRRC26, TMEM185B
Column: Supplementary_Data3.xlsx-Detail-Molecules
Caption: functions and diseases. IPA software was used to analyze the changes of 500 functions (**Table SII**)  Supporting Data

Paper: PMC7439102
